Paper: PMC2263075
Gene lists read by software from the paper's tables and supplementary files (Rummagene). Names were converted to human gene symbols, whatever the organism studied; row order is not kept.

Column: 1476-4598-7-1.nxml--Gene
Caption: 10,000 tammar mammary ESTs [18]. Genes were considered differentially expressed if there was a **2**  Down-regulated genes in WalBC cell line2TAGLNGSTP1CYR61PCPECLUOPGLTBP-1COL11A2ZP3STEAP1SORBS2FCRNIGFBP6Facl4NGALANXA6AEBP1EFEMP2HGNCOXCT1SERPINF1ACTA2MAN2B1FLJ236142VIMFLJ20421FBLN1FABP3FLNCRP23-38K18 on chromosome 4LRP1CJS1EPB41L1MGC10731G6PDEMP3ID2FTH12CTSZCOL6A1CTSD.VIP36P0514G12.26IMAGE3455200NPC2SND1C4bp2TIMP3ZFP135TNCCRP1EF-1-gammaIQGAP3CPT II6PGDIGFBP2KIAA0627FKBP11FBLN1-DBC012173ALDH7A1P1ALG6FTLBC024814Col3A1SCP2GADD45BCD63dolichyl-P-GlcACAT1
Genes (44): ACAT1, ACTA2, AEBP1, ALG6, ANXA6, CCN1, CD63, CLU, COL11A2, COL6A1, EEF1G, EFEMP2, EMP3, EPB41L1, FABP3, FBLN1, FCGRT, FKBP11, FLNC, FTH1, FTL, G6PD, GADD45B, GSTP1, ID2, IGFBP2, IGFBP6, IQGAP3, LCN2, LMAN2, LRP1, LTBP1, MAN2B1, NPC2, OXCT1, PCOLCE, SCP2, SERPINF1, SND1, SORBS2, STEAP1, TNC, TNFRSF11B, ZP3
